Source: Rummagene, which extracts columns of genes from supplementary tables. Genes are given as human symbols even where the study used another organism, and not in the table's order.

Genes (69): CDC37 GAB1 PPP2R2C PALLD IRS1 PDGFC TSC1 PPP2R2B EGFR GRB10 YBX1 FGFR2 SYK RAF1 AKT1S1 GSK3B HSP90AB1 CHEK1 VIM TRIB3 AKT1 IGF2 EZH2 CDKN1B FOXO3 MAP3K5 ACLY SRSF1 MAPK8IP1 EIF3E TSC2 PPP2R1A NRAS TWIST1 GAB2 CDKN1A PHLPP1 PDGFD EIF3G PDGFRB PKN2 SORBS2 BCL10 ATXN1 HIF1A PDGFA PIK3C2B KDR PIK3CA RICTOR EIF3H CFD PDK1 SSB EPAS1 FYN PIK3R1 EIF4EBP1 TP53 WNK1 EIF3B IRS2 HSP90B1 KRAS INPP5D PPARGC1A CCND1 FGFR3 PKD2
Column: pone.0100827.s005.xlsx-Table_S2_AKT_gene_list-discovery_Akt_pathway_gene_list
Caption: the 69 most variable genes used to classify AKT subgroups in the discovery dataset (**Table S2**)  AKT pathway gene classifiers used for the discovery and validation datasets. (XLSX)  Click here for additional data file

Genes (64): VIM EIF4EBP1 HSP90AB1 FYN CHEK1 SSB KRAS HIF1A PHLPP1 IRS1 AKT1 BCL10 PPARGC1A EIF3G ACLY TWIST1 PIK3CA MAP3K5 CDKN1A PDGFRB PKN2 FGFR3 PIK3R1 CFD TSC1 SYK EIF3E GRB10 PDGFA PDGFC EPAS1 EGFR TRIB3 PIK3C2B CDKN1B IRS2 EIF3H INPP5D SRSF1 GAB1 TSC2 GSK3B PALLD NRAS CCND1 RAF1 MAPK8IP1 EZH2 PPP2R2B GAB2 PDK1 CDC37 PPP2R1A KDR PDGFD EIF3B PKD2 ATXN1 TP53 SORBS2 WNK1 FOXO3 HSP90B1 FGFR2
Column: pone.0100827.s005.xlsx-Table_S2_AKT_gene_list-validation_Akt_pathway_gene_list

Paper: PMC4077731
